Paper: PMC6538551
Source: Rummagene, which extracts columns of genes from supplementary tables. Genes are given as human symbols even where the study used another organism, and not in the table's order.

Column: 12859_2019_2809_MOESM3_ESM.xlsx-Supplementary_table_S2_txt-Supplementary_Table_S2; 12859_2019_2809_MOESM3_ESM.xlsx-Supplementary_table_S2_txt-Unnamed_4
Caption: normal tissues, we collected gene expression data from the TCGA database, which contains 10,028 (9,**3**)  Table S2. Gene expression variability of commonly used and experimentally selected reference genes in each cancerous and normal group. (XLSX 24 kb)
Genes (12): ACTB ALDOA B2M G6PD GAPDH HPRT1 LDHA PFKP PGAM1 PGK1 TUBA1B VIM

Column: 12859_2019_2809_MOESM3_ESM.xlsx-Supplementary_table_S2_txt-Unnamed_8; 12859_2019_2809_MOESM3_ESM.xlsx-Supplementary_table_S2_txt-Unnamed_11; 12859_2019_Article_2809.nxml--Gene_name
Genes (31): ACTB ALAS1 B2M CASC3 CTBP1 EEF1A1 FAU GAPDH HMBS HPRT1 HSP90AB1 HUWE1 IPO8 MRPL19 PES1 POLR2A PPIA PUM1 RPLP0 RPS11 RPS13 RPS14 RPS18 RPS23 RPS9 SDHA SF3A1 TBP UBC YAP1 YWHAZ

Column: 12859_2019_2809_MOESM5_ESM.xlsx-BRCA-Unnamed_1
Caption: the list of commonly used reference genes, and (2) were found in more than **5**  Table S3. Top 20 candidate reference genes in each cancer type. (XLSX 65 kb)
Genes (20): ACTR1A C9orf78 CIAO1 COX7A2L CTDNEP1 DNAJC8 EIF2B4 HNRNPC HNRNPL MMS19 NRF1 PCBP1 PFDN1 PPP1R7 PTBP1 SF1 SNX17 SRSF3 TARDBP UBR4

Column: 12859_2019_2809_MOESM5_ESM.xlsx-BRCA-Unnamed_5
Caption: the list of commonly used reference genes, and (2) were found in more than **5**  Table S3. Top 20 candidate reference genes in each cancer type. (XLSX 65 kb)
Genes (20): C9orf78 CTDNEP1 DHX9 DNAJC8 DYNLL1 EIF2B4 HNRNPC HNRNPL NRF1 PCBP1 PFDN1 PPP1R7 PTBP1 RBM14 SF1 SNX17 SRSF3 SRSF7 TARDBP UBR4

Column: 12859_2019_2809_MOESM5_ESM.xlsx-BRCA-Unnamed_9
Caption: the list of commonly used reference genes, and (2) were found in more than **5**  Table S3. Top 20 candidate reference genes in each cancer type. (XLSX 65 kb)
Genes (20): COMMD9 COPS7A CWC15 DMAC1 DRG1 EIF2S2 EMC4 MRPL16 MRPS22 NSFL1C PCBP1 PFDN1 PITHD1 PPP1R7 PSMF1 PTPMT1 RER1 SRP68 SSU72 TERF2IP

Column: 12859_2019_2809_MOESM5_ESM.xlsx-COAD-Unnamed_1
Caption: the list of commonly used reference genes, and (2) were found in more than **5**  Table S3. Top 20 candidate reference genes in each cancer type. (XLSX 65 kb)
Genes (20): AAMP APH1A ARPC4 BABAM1 CIAO1 DCTN2 DNAJB12 DYNLL1 EIF2B1 EIF4E2 GORASP2 HARS1 HNRNPL MTMR14 PPP2R2D SDHAF2 SNX17 TMEM203 VPS4A ZNF207

Column: 12859_2019_2809_MOESM5_ESM.xlsx-COAD-Unnamed_5
Caption: the list of commonly used reference genes, and (2) were found in more than **5**  Table S3. Top 20 candidate reference genes in each cancer type. (XLSX 65 kb)
Genes (20): AAMP BABAM1 CHTOP CIAO1 DCTN2 DNAJB12 DYNLL1 EIF2B1 EIF4E2 ELAVL1 GORASP2 HARS1 HDAC3 HNRNPL KXD1 MTMR14 SDHAF2 SLC61A1 SNX17 ZNF207

Column: 12859_2019_2809_MOESM5_ESM.xlsx-COAD-Unnamed_9
Caption: the list of commonly used reference genes, and (2) were found in more than **5**  Table S3. Top 20 candidate reference genes in each cancer type. (XLSX 65 kb)
Genes (20): CAPZB CD2BP2 DEDD DLST MTCH1 PPP1R11 PPP1R7 RAB1B RAB5C RAB7A RHOA RTF2 SSU72 STUB1 TRAPPC1 UBAP1 UBE2Z VPS4A VTI1B WDR45B

Column: 12859_2019_2809_MOESM5_ESM.xlsx-HNSC-Unnamed_1
Caption: the list of commonly used reference genes, and (2) were found in more than **5**  Table S3. Top 20 candidate reference genes in each cancer type. (XLSX 65 kb)
Genes (20): ARF1 ARMH3 ARPC3 CAPZB COPZ1 DCTN2 DNAJC7 EIF2B4 EIF3I IST1 MRPL43 PPP2R1A RNF10 SLC25A3 SLC61A1 SMIM12 TARDBP TRAPPC3 VPS25 YIPF1

Column: 12859_2019_2809_MOESM5_ESM.xlsx-HNSC-Unnamed_5
Caption: the list of commonly used reference genes, and (2) were found in more than **5**  Table S3. Top 20 candidate reference genes in each cancer type. (XLSX 65 kb)
Genes (20): ARF1 ARMH3 ARPC3 COPZ1 DCTN2 DNAJC7 DNAJC8 EIF2B4 EIF3I IST1 MRPL43 PPP2R1A PPP4C RNF10 SLC61A1 SMIM12 TARDBP TRAPPC3 VPS25 YIPF1

Column: 12859_2019_2809_MOESM5_ESM.xlsx-HNSC-Unnamed_9
Caption: the list of commonly used reference genes, and (2) were found in more than **5**  Table S3. Top 20 candidate reference genes in each cancer type. (XLSX 65 kb)
Genes (20): ANAPC5 ATP6V1E1 CCT7 COPS6 DRG1 GPS2 LSM3 MAPKAP1 MKKS MRPL51 MRPL58 PDAP1 PPP1R7 PPP2R1A RNF187 RTF2 SSU72 TSR2 VTI1B XRCC6

Column: 12859_2019_2809_MOESM5_ESM.xlsx-KIRC-Unnamed_1
Caption: the list of commonly used reference genes, and (2) were found in more than **5**  Table S3. Top 20 candidate reference genes in each cancer type. (XLSX 65 kb)
Genes (20): BABAM1 COMMD9 DCTN2 DRG2 EMC4 EMC7 ENSA FAM32A GABARAP HNRNPL OTUB1 POP4 PSMC3 PSMD8 RTF2 SDHAF2 TRAPPC3 UBE2L3 UBE2V1 UFD1

Column: 12859_2019_2809_MOESM5_ESM.xlsx-KIRC-Unnamed_5
Caption: the list of commonly used reference genes, and (2) were found in more than **5**  Table S3. Top 20 candidate reference genes in each cancer type. (XLSX 65 kb)
Genes (20): BABAM1 COMMD9 CWC15 DCTN2 EMC4 FAM32A HNRNPL IST1 KEAP1 KXD1 OTUB1 PA2G4 PSMC3 PSMD8 SDHAF2 SNU13 TRAPPC3 UBE2I UBE2L3 UBE2V1

Column: 12859_2019_2809_MOESM5_ESM.xlsx-KIRC-Unnamed_9
Caption: the list of commonly used reference genes, and (2) were found in more than **5**  Table S3. Top 20 candidate reference genes in each cancer type. (XLSX 65 kb)
Genes (20): AMZ2 CSNK2B ESD FBXO7 GLOD4 MRPL9 MRPS22 NABP2 POLR2C PRDX6 PSMB4 PSMB7 PSMC2 PSMC4 RAB1A RAB7A RUSF1 SAP18 TIMM50 VCF2

Column: 12859_2019_2809_MOESM5_ESM.xlsx-LIHC-Unnamed_1
Caption: the list of commonly used reference genes, and (2) were found in more than **5**  Table S3. Top 20 candidate reference genes in each cancer type. (XLSX 65 kb)
Genes (19): ACAD9 COX17 EIF4G1 FAM32A IMP3 MLF2 MRPL16 MRPL32 MRPS18C MTCH2 NDUFV2 OXSM POLDIP2 PSMA2 SCYL1 SUMO1 TUFM TXN2 UBE2F

Column: 12859_2019_2809_MOESM5_ESM.xlsx-LIHC-Unnamed_5
Caption: the list of commonly used reference genes, and (2) were found in more than **5**  Table S3. Top 20 candidate reference genes in each cancer type. (XLSX 65 kb)
Genes (20): ABCF3 ACAD9 CDK5RAP1 COA4 COX17 EIF4G1 EMC4 FAM32A MRPL16 MRPL32 OXA1L POLDIP2 PPP1R7 PSMA2 SCYL1 SMIM7 STX5 TMEM179B TXN2 UBE2F

Column: 12859_2019_2809_MOESM5_ESM.xlsx-LIHC-Unnamed_9
Caption: the list of commonly used reference genes, and (2) were found in more than **5**  Table S3. Top 20 candidate reference genes in each cancer type. (XLSX 65 kb)
Genes (18): AIG1 COQ5 DSTN MRPL16 MRPS15 MRPS5 NDUFV2 NUDT5 OS9 REEP5 RNF167 SEPHS2 SPR SRP9 SUMO1 TMEM183A TXN2 VTN

Column: 12859_2019_2809_MOESM5_ESM.xlsx-LUAD-Unnamed_1
Caption: the list of commonly used reference genes, and (2) were found in more than **5**  Table S3. Top 20 candidate reference genes in each cancer type. (XLSX 65 kb)
Genes (20): ACTR1A CTDNEP1 ELP6 FAM32A GABARAP HNRNPK PCBP1 PPP1R7 SDHAF2 SNX17 SRP14 SRSF3 STX5 SYF2 TMEM115 TRIR TUSC2 UBE2D2 UBE2D3 WDR83OS

Column: 12859_2019_2809_MOESM5_ESM.xlsx-LUAD-Unnamed_5
Caption: the list of commonly used reference genes, and (2) were found in more than **5**  Table S3. Top 20 candidate reference genes in each cancer type. (XLSX 65 kb)
Genes (20): ACTR1A CTDNEP1 ELP6 FAM32A GABARAP HNRNPK HNRNPL PARK7 PCBP1 SDHAF2 SNX17 SPCS1 SRP14 SRSF3 STX5 SYF2 TMEM115 UBE2D2 WDR83OS ZNF207

Column: 12859_2019_2809_MOESM5_ESM.xlsx-LUAD-Unnamed_9
Caption: the list of commonly used reference genes, and (2) were found in more than **5**  Table S3. Top 20 candidate reference genes in each cancer type. (XLSX 65 kb)
Genes (20): ATP5F1B CHMP2A COPZ1 DAZAP2 ENSA FH KARS1 PSMB2 RER1 RRP36 RTCB SLC25A3 SNF8 SRSF9 TMBIM6 TMX2 TSG101 TXNDC12 VTI1B XRCC6

Column: 12859_2019_2809_MOESM5_ESM.xlsx-LUSC-Unnamed_1
Caption: the list of commonly used reference genes, and (2) were found in more than **5**  Table S3. Top 20 candidate reference genes in each cancer type. (XLSX 65 kb)
Genes (19): ARF1 HADHA HNRNPC HNRNPK PFDN1 PPP1R7 RAB5C RAF1 RBM45 RNF10 RPP14 SEC11A SLC25A26 SLC25A3 SPCS1 SRSF3 STX5 TEX264 ZNF143

Column: 12859_2019_2809_MOESM5_ESM.xlsx-LUSC-Unnamed_5
Caption: the list of commonly used reference genes, and (2) were found in more than **5**  Table S3. Top 20 candidate reference genes in each cancer type. (XLSX 65 kb)
Genes (19): AIMP1 ARF1 DYNLL1 HNRNPC HNRNPK PFDN1 PPP1R7 PPP2CA RBM45 RHOA RPP14 SLC25A26 SLC25A3 SPCS1 SRSF3 STX5 TEX264 ZNF143 ZNF207

Column: 12859_2019_2809_MOESM5_ESM.xlsx-LUSC-Unnamed_9
Caption: the list of commonly used reference genes, and (2) were found in more than **5**  Table S3. Top 20 candidate reference genes in each cancer type. (XLSX 65 kb)
Genes (20): APMAP BABAM1 COPS7A DBNDD2 FAF1 FAM32A GPR108 LCMT1 MALSU1 MRPS18A OTUB1 PRR13 PSMD4 RBM4 RER1 SNU13 SRSF9 TRAPPC1 TSEN34 VTI1B

Column: 12859_2019_2809_MOESM5_ESM.xlsx-PRAD-Unnamed_1
Caption: the list of commonly used reference genes, and (2) were found in more than **5**  Table S3. Top 20 candidate reference genes in each cancer type. (XLSX 65 kb)
Genes (20): C14orf119 COPZ1 CSNK2B DRG1 EMC4 ERAL1 FAF1 FAM32A HARS1 KXD1 LCMT1 MCRS1 NAP1L4 OTUB1 POLDIP2 PPIE RAD23A SNU13 TOMM22 TRAPPC3

Column: 12859_2019_2809_MOESM5_ESM.xlsx-PRAD-Unnamed_5
Caption: the list of commonly used reference genes, and (2) were found in more than **5**  Table S3. Top 20 candidate reference genes in each cancer type. (XLSX 65 kb)
Genes (20): C14orf119 COPZ1 CSNK2B DCTN2 DNAJC8 DRG1 ERAL1 FAF1 FAM32A KXD1 LCMT1 MCRS1 MRPS5 NAP1L4 OTUB1 POLDIP2 RAD23A SMIM7 SNU13 TOMM22

Column: 12859_2019_2809_MOESM5_ESM.xlsx-PRAD-Unnamed_9
Caption: the list of commonly used reference genes, and (2) were found in more than **5**  Table S3. Top 20 candidate reference genes in each cancer type. (XLSX 65 kb)
Genes (20): CD63 CHMP2A CHMP4B COPS6 CTNNBL1 HARS1 IDH3G MCTS1 MRPL2 MTIF3 MYG1 NABP2 NELFE OXA1L POLDIP2 PRDX1 PSMC5 SNF8 TM2D3 TUSC2

Column: 12859_2019_2809_MOESM5_ESM.xlsx-THCA-Unnamed_1
Caption: the list of commonly used reference genes, and (2) were found in more than **5**  Table S3. Top 20 candidate reference genes in each cancer type. (XLSX 65 kb)
Genes (20): CDK5RAP1 CHMP4B COMMD9 CTDNEP1 EIF3I EMC4 EXOSC1 IMP4 KARS1 MAF1 MRPS5 PA2G4 PFDN1 PSMA1 RER1 SNRPB2 TPD52L2 TRAPPC3 TTC1 ZNF706

Column: 12859_2019_2809_MOESM5_ESM.xlsx-THCA-Unnamed_5
Caption: the list of commonly used reference genes, and (2) were found in more than **5**  Table S3. Top 20 candidate reference genes in each cancer type. (XLSX 65 kb)
Genes (20): ACTR1A CDK5RAP1 COMMD9 CTDNEP1 DAZAP1 EIF3I EMC4 EXOSC1 IMP4 KARS1 MRPS5 NABP2 PA2G4 PFDN1 RER1 SNRPB2 TPD52L2 TRAPPC3 TTC1 ZNF706

Column: 12859_2019_2809_MOESM5_ESM.xlsx-THCA-Unnamed_9
Caption: the list of commonly used reference genes, and (2) were found in more than **5**  Table S3. Top 20 candidate reference genes in each cancer type. (XLSX 65 kb)
Genes (20): ANXA11 BUD23 CCT7 CDC37 CDK9 CHMP4B CTBP1 DNAJC1 EIF3I EIF4E2 FDPS HTRA2 MRPL9 NAP1L4 PYCR2 RNPS1 STX4 TTC1 UBE2I UBE2L3

Column: 12859_2019_2809_MOESM1_ESM.docx-0-Gene
Caption: set was confirmed by both gel electrophoresis and a melting curve analysis (Additional file **1**)  Table S1. Primers used for quantitative analysis of gene expression. Table S4. Gene expression variability of newly identified reference genes. (DOCX 28 kb)
Genes (12): EMC4 FAM32A GAPDH HNRNPC HNRNPL IST1 MRPL43 PCBP1 PFDN1 RER1 RNF10 SNX17

Column: 12859_2019_2809_MOESM1_ESM.docx-1-Gene_name
Genes (38): AAMP ARMH3 BCL7B CIAO1 DNAJB12 DNAJC7 DNAJC8 EIF1 EIF4H ELAVL1 EMC4 FAM32A HARS1 HDAC3 HNRNPC HNRNPK HNRNPL IST1 KXD1 MRPL43 MRPS18C MRPS5 NAIF1 PCBP1 PFDN1 PSMF1 RER1 RNF10 RNF167 RRP8 SDHAF2 SMIM12 SNX17 SPG21 STX5 TARDBP TMEM203 UBE2D3
